Paper: PMC8297217
Gene lists read by software from the paper's tables and supplementary files (Rummagene). Names were converted to human gene symbols, whatever the organism studied; row order is not kept.

Column: Table_8.xlsx-Human_DEGs_in_bootstrapping-Suplementary_Table_8_Full_list_of_human_stable_genes_DEGs_ranked_by_frequency_identified_with_the_bootstrapping_approach_coupled_with_DESeq2
Caption: the lists from most to least frequently DEs (Figures 2D,E; Supplementary Figures 3C,D and **Supplementary Table 8**)  Click here for additional data file
Genes (398): NPM2, TRIM67, ACD, HLA-DPA1, FST, ZNF526, IDH3B, SCG2, PPIF, C19orf25, REEP1, SLC19A2, SLC35C1, FGF12, SSTR1, CCDC184, CCDC69, SPRING1, ISCA2, POLR1G, DOCK4, UEVLD, RPAP1, EPG5, VN1R1, CACNA1G, TBKBP1, CACNA2D2, CLN6, SERTAD4, TSR3, ENOX1, RALGDS, MGLL, TLE5, SMOX, TNS1, EPHA5, PHLDB1, DBP, POMT2, PAXBP1, TMCC2, FOXQ1, AMPD2, PANX2, VAT1, APTX, MDGA1, ELOVL7, DCTN1, SNX32, SLC17A8, CCNJL, HMOX1, CYTH3, DHCR24, IRAK2, DDX25, PADI1, PLLP, TMEM151A, PDE12, CDH6, ALPK3, CAMSAP1, GNG2, B9D1, MMD, CBLN1, EML1, SLC39A13, LPGAT1, ZNRD2, NKIRAS2, LRRTM1, ZNF223, MAF1, UACA, CYP2S1, TRPM2, PCDH10, NECTIN3, CCND3, IFITM10, GLRX, PVALB, NRIP3, PPP1R1B, GALNTL6, MTHFD1, LINGO2, RBFOX3, INAFM2, FBXO32, SLC17A6, SERPINI1, LAMTOR4, CAMK2D, INSYN1, GBE1, EPHA7, ATP1A2, ZFHX2, WNT10B, ZNF385A, ELL3, TAGLN2, MT1M, FURIN, RBFOX1, MXRA7, MGAT5B, UBE2QL1, MYH14, GSG1L, INCENP, OSTF1, DOCK9, SNW1, AKNA, NHSL3, PYGL, SLC4A3, ELMO1, RAP2A, RORA, VSTM2L, NDUFA8, PRKCD, PRKAR2B, WNT3, SLIT1, HMG20B, MGAT4A, CHAC1, NR2F1, KLF7, ITPR1, RHOBTB3, FGD1, RPS6KA2, TMEM164, GPR137B, CRTC1, STAR, EEF2, COL12A1, ZNF324, TVP23A, PRR3, GRIA4, PLPP5, TTBK1, HECW1, FBXL2, CORO2A, ZNF585A, BRINP2, ACOT8, PCDH18, AGTRAP, CASK, ARHGDIA, ASTN2, HYCC1, TBC1D23, ARG2, CROT, IGFBP4, ZSCAN31, TMEM115, MAP6D1, ANKRD54, COL4A5, COG4, CCDC85B, C8orf34, CEP170B, FUOM, ELOVL5, LEMD3, NEFH, CEP250, IFFO1, SLC12A7, ATP2B2, PMEPA1, ULK1, RGS16, KLHL7, LIX1, COL11A1, SETD1A, MFSD12, ADCY1, NXPH1, TBC1D25, FADD, PUSL1, URGCP, BORCS8, TJAP1, BORCS6, DBNDD1, CPNE5, ARHGEF11, AIMP1, STK33, ZC3HC1, MRPL37, PCED1A, APBB2, TOR3A, EFCAB5, CRACR2B, PIGO, DENND2A, DAXX, HCN1, NRGN, ZHX1, PLD5, PLA2G12A, GAL, INPP5A, KCNJ12, GFRA1, TMED10, EYA4, OCRL, ZKSCAN2, DPH3, GABRA1, MGAT5, NLGN1, ZDHHC9, PCP4, SLITRK1, DXO, STAT3, LGALS1, ARHGEF1, KANK1, SYNPR, TSC22D3, SLC2A6, AFF3, EMB, PFKFB4, EMC8, ZNF503, DAP, UNC119, CNTNAP2, TBC1D4, HS3ST5, THOC6, GRIK2, RAPH1, SOX6, ADCY2, KARS1, MIER2, BCL11B, ABTB3, ZDHHC12, ESRRA, SEMA3E, LRRC14, PAXX, PLXDC2, FBXL17, PSMB7, CXCL14, FBXW5, NECTIN1, ILRUN, TMEM168, ZNF581, ANAPC11, SIKE1, ATXN7L1, CD276, SDCBP, VWC2, SDHAF1, TSPAN6, POU3F1, EMC10, VSTM2B, PPP1R9B, LXN, BTAF1, VGF, SP2, MRPS25, ARHGEF26, KCNC1, ENHO, AP1S1, RBMS3, CHSY3, SMARCA4, ATG4A, MYO5A, TRAK1, FGF9, NACC2, DDX39A, KATNAL1, SMUG1, GTF3C2, ANKRD34C, TRMT10B, TMEM167B, SH3BGRL3, PDCL, DCXR, SEMA7A, SYNM, POP7, RASSF3, GABRB2, NPTN, AP2A1, THADA, FBXO30, PDZD2, ABCA7, ZNF787, NQO2, ENGASE, PPM1J, PHACTR3, LIFR, CCDC74A, SNAPC2, HEMK2, ASIC2, HIRA, SEZ6, URM1, SPR, ARMC6, SPOCK3, CCT7, ZNF827, PHB1, AMIGO2, AMER3, HBEGF, FNDC5, SYNPO, MSL3, NPNT, GBGT1, ZNF385B, HYAL3, KMT2B, GRK3, TBC1D13, SEC23IP, PINK1, KLHL29, VAV3, EXT2, THNSL2, TIMM10, PDGFB, ASPNAT, B4GALT2, METTL18, C1QBP, CUL7, UBASH3B, TPBG, STX4, GTF3C1, NEK7, POU3F2, MAP2K7, FBXO15, CCDC97, EMC4, ATP2A3, PPP1R1A, RILP, RAPGEF1, PDE1A, SLC39A1, LDLRAD4, KHDC1, ZNF335, SLC6A1, JOSD2, WDR74, CAVIN1

Column: Table_8.xlsx-Human_DEGs_in_bootstrapping-Unnamed_4
Caption: the lists from most to least frequently DEs (Figures 2D,E; Supplementary Figures 3C,D and **Supplementary Table 8**)  Click here for additional data file
Genes (604): BEND6, HDGFL2, VPS37A, KCNC2, INSYN2A, TENM4, MCAM, CACNG4, GALNT7, TIMM17B, FKRP, SASH1, SGSH, ALDH1A1, CLGN, CNOT6L, STAP2, PFKM, ERMN, CNTLN, SCN1A, INSIG1, PDE8B, CD24, NUDT18, NDUFA12, CACNG3, LOXL1, HDAC6, CPAP, SHF, CD83, MRPL17, ZNF660, TMCO6, KLHDC8A, WASF2, CCNYL1, IFT25, IRS1, NTRK3, NDRG1, CALB1, PCSK7, DEPDC5, VSNL1, BEST4, EIF6, LARGE1, GPR68, FADS1, ZNF30, SBK1, SYN2, FBLN5, RND2, RWDD2A, PABPC1L2A, IGSF8, RNPC3, DOCK10, CNGB1, KSR2, ARVCF, GPRASP1, PRDM8, LGALS3BP, CASD1, RBCK1, PTPN5, CDH13, PCDH9, REXO1, TF, KCNN2, CXADR, DAPL1, TPD52L1, PTPRZ1, MMP17, TXNL4B, GRIK1, MCRIP2, PLP1, BMP7, MORC3, RFTN1, TUNAR, ATG7, RIPK2, SEC61A2, TMEM108, YIPF4, CREG1, PMM1, TMEM250, SHC3, MAOA, RBP4, TMIE, PCSK2, IFIT1, GNPDA1, NDRG2, SYCP2, CNP, PRIMA1, TIMP2, TMEM179B, SH3YL1, PRKCG, GNA12, PTGDS, CNPY1, FBXO22, GRHL1, S100A6, MOCS1, TCEAL5, PRDX5, GID8, MGARP, COX14, MEST, PPFIA4, RHOG, BAZ2B, LHFPL6, STYK1, ELFN1, TRO, CDK18, EPHB6, RPH3A, HYAL2, DGLUCY, CCDC50, LY6H, MED12, CABLES1, NECAB1, NDOR1, MOB1B, OPRK1, CORIN, CERS2, DLK1, EPB41L4B, RNF216, TLE3, ADGRG1, PHACTR2, IFT20, XRN1, BUD13, RGS11, MAGOHB, INTS9, SPAG16, CNOT9, GPC4, TMEM74B, SUV39H2, RNASE1, MTRFR, TMEM126A, PDLIM5, CFAP298, CPNE2, VWA5A, USP51, ADAM11, ANXA2, PRMT2, CA8, PAN3, GRIN2A, GALNT16, WBP1L, KCNK12, FKBP14, SNTG1, CNR1, ZNF780B, ADCY6, NOL6, RMDN3, ARHGAP26, SH2D3C, ECE2, CD9, TNS3, NNAT, AKAP19, GNG4, TCF4, HSPA8, SLIT2, DOC2A, APOD, ALMS1, APEX2, CRELD2, PIERCE1, ZNF512B, TDP1, HNRNPU, CSMD2, NCAPD3, GLUL, ETNPPL, CRYM, ZNF652, MPND, FBXL20, FBXW9, ZNF189, INTU, TEDC1, C11orf96, ADHFE1, SEMA4A, MT1E, GPR37L1, RADX, CADM1, ZBTB20, FNBP1L, RUNX1T1, TRAF6, RNF113A, RFX5, MORC2, SORBS2, TMX4, RGS20, ERBB4, CD200, TBC1D8, POLR2H, VGLL3, ARLN, ZMIZ2, HERC6, CGN, PPM1K, RAB3B, MASTL, MAOB, PLK3, ARID4B, WNT5A, TOX3, RBM14, RAB3IP, GNPTG, MCCC2, SHFL, TRIL, MOB3B, CACNA1E, ZNF195, NTAN1, ZNF292, EN2, CHCHD6, KIRREL3, PITPNM3, PLCH1, SORL1, FOXP2, DENND2B, TLE4, ARPC1B, PDZRN4, MARCHF4, SHISAL1, GNL1, C2CD2, RUNDC3B, INPP5F, HAUS2, WSCD2, DARS1, NKAP, MARCHF9, PLXNC1, PREX1, DAP, LMO4, GSTP1, ARHGAP17, MXI1, RGS12, PADI2, MYH9, PCDH17, KBTBD6, MBP, PHF21A, GARIN5A, UTP25, BRD9, GRP, OXCT1, ZC3H6, GSTK1, EPHA3, NPL, ALDH5A1, DHRS12, IFT43, EDEM2, RNPEP, ERO1B, GNAI1, CCDC57, SHQ1, ZC3HAV1, RBM4B, DCAF16, DUSP7, GPN2, LMO3, ADAM10, RIT2, FXYD6, BCL7C, NELFA, TSPYL2, FERMT1, SCN9A, TRAPPC6A, ZNF33A, KCNC4, CLPTM1L, CBFB, PYGO2, TLN2, TIGD7, SHROOM2, PRDM10, TH, MYO10, ORAI3, MIMS2, ABHD13, HERPUD2, EFNB3, PDE6D, FAM107B, KLF12, MAN2B2, SIRPA, MARCKSL1, TMEM91, ZCCHC12, NADK2, RIT1, FANCL, TTC14, RFX7, KCNMA1, LDB1, FOXN2, PLCB2, CACNA2D3, CALY, OSBPL3, IRS2, PLOD2, NCAPH2, ERI2, TACC2, STING1, AP5S1, ME2, PARM1, FBXW2, SLC41A1, PLXNA3, SERPING1, GAP43, RYBP, FBXO25, HMGN4, FAM162A, NHSL2, CCK, FUNDC2, CENPV, DUSP4, FAH, ATP5PO, CDC42EP4, FBXO36, PAM, LOC728392, TPM4, HECA, GRIK3, ZSCAN25, TSPAN4, PPP1R14A, KRABD4, SCRG1, STON2, RIPOR2, VPS37B, GLCCI1, IFT81, CYB561A3, ENC1, SAMD4B, CDH4, SURF4, XPC, FLRT3, TLCD3A, ZNF337, MANEA, PACRG, PRDX4, ASS1, PRPF4, SESN2, AGTR1, SPRY4, ZNF212, CHGB, ISG15, ABCC8, KCNG3, SFT2D1, STC1, ANKRD26, RPA3, CRYL1, EMSY, SLC6A17, ARHGAP12, ZNF35, NUP153, UHRF2, RASSF2, TPPP3, MZT1, FABP7, NEURL1, FXN, NXF1, RNF149, IFT54, SLC18A1, VAT1L, CHN2, GNRH1, KCNIP4, ANKRD39, NCAPG, LYPD1, GABRA1, AAMDC, ANKRD36, NPTX2, HIVEP1, FOXP4, SLC67A2, SP1, DYNLT5, RGMB, APH1B, GPR149, BCAM, TMCC3, PEG3, MARCKS, ETS2, SESN1, ARGLU1, EIF2D, COA5, ABLIM1, SPOCK1, ODR4, HDDC2, SLC30A10, NOVA2, CCNL1, RNF180, FSTL5, PLXNA2, ZNF251, ZFR2, DNLZ, SIMC1, BOK, PTCHD1, UBE2L6, ZCCHC18, MRAS, FSCN1, ENTREP2, C2CD2L, FRMPD1, REV3L, SLC26A11, SOX11, FGGY, TSHZ1, NKAIN3, OARD1, IFI6, ZNF484, ETFRF1, TMEM132C, UQCRQ, PODN, IER2, FAM184A, ABHD4, CAMK2A, RBP1, S100B, HLA-A, DEPTOR, GAREM1, ITGB8, TEAD1, YBX3, AHI1, RGS3, NFIA, ZNF627, PEG10, ATP5IF1, PXMP2, SERPINE2, PHIP, PODXL, RRAGD, EBF1, RRBP1, NRBP2, GFRA2, NUP214, BAIAP3, LRRC3B, CDC37L1, ZNF462, MAK, HSF4, MKS1, POLA2, ALDH9A1, NDUFB8, PLEKHB1, VTN, SLC1A2, VCAN, PIK3CD, IL13RA2, DHODH, BDNF, LUC7L3, DUS1L, NRG4, SLC38A6, ENTREP1, CIP2A, TTYH1, ACAD10, RAB24, FAM131C, GALNT13, TSPAN33, NECAP2, ETV5, TMEM134, ARMCX4, PLS3, SPP1, ESCO1, HLA-C, GTPBP2, N4BP1, SCN7A, USP4, FAM81A, ADSS1, SDC1, SSTR2, TAF1A, SLC35D3, RCN1, NR3C1, NPHP3, GFAP, CHCHD3, ISY1, GOLGA8A, PM20D2, RGCC, TUG1

Column: Table_4.xlsx-DEGs_from_previous_studies-Supplementary_Table_4_List_of_differentially_expressed_genes_between_SNc_and_VTA_dopamine_neurons_from_previously_published_transcriptome_studies
Caption: P-value of 0.05. Identified DEGs (from different analysis and summarized below) are shown in **Supplementary Tables 4, 6–9**  Click here for additional data file
Genes (61): GPRC5A, AHSP, EFNB3, COL5A2, SLIT2, B3GAT2, LPL, MARCKS, TRPV1, PPP1R17, SOD3, MX2, SOX6, PLCG2, PLOD2, SNCG, RGS2, GRIN2C, GPC4, PRKCD, FBN1, GPNMB, SDC2, CRYM, SPINT2, RAB3B, MFNG, SPRY1, ADRA1B, CADM1, SLC15A3, PDPN, RAMP1, EGR1, BMP2, ADAMTS8, RNGTT, CLDN1, NECAB2, HSPB8, CLIC5, SLC16A11, OLFM1, NRP1, NET1, IGFBP5, WNT2, ITM2A, FMOD, SLC28A2, C1QL1, CASR, NID1, PARM1, CHRD, RNASE1, ZBTB20, BPIFA1, SLC17A6, HAP1, GZMM

Column: Table_4.xlsx-DEGs_from_previous_studies-Unnamed_3
Caption: P-value of 0.05. Identified DEGs (from different analysis and summarized below) are shown in **Supplementary Tables 4, 6–9**  Click here for additional data file
Genes (115): ATP5PF, VAMP2, AK1, NUP155, DYNC1I1, CACNA1G, GAD1, PI4KA, IGF1, PPP1R1A, CALB1, NRGN, SYNE1, SYN2, SLC7A3, CDS1, TRA2B, DRD2, CES3, HSPE1, LYPLA1, MAOA, SERPING1, LPL, CHL1, RGS8, ECE1, CKB, SNCG, PPP5C, CRHBP, TAF9B, BPNT1, SLC24A2, PLCB4, SCG2, PRKCD, TACR3, LDHB, GRIK4, BDNF, ENO3, GNAS, GOT2, ARPC1B, VGF, OLFM1, PCSK2, SLC25A5, GABRA4, OXR1, FBXO2, OR2D2, PDHA1, GRM1, PRKAR2B, NEFH, PKM, DNPEP, HTR7, MARCKS, ENO1, MC3R, GRP, PPP1R1C, KCNS3, GUCY1B1, SNRPN, SPINT2, PCMT1, ADRA1B, FGF1, NGF, GRIN2C, RAB3IP, UQCRFS1, HMGB2, TPI1, IGFBP3, NAP1L1, PVALB, EFEMP1, CTSD, NTF3, MGAT1, ATP2B2, NEFM, DARS1, UCHL1, EVL, CHN1, CCKAR, CYP51A1, F2R, ATP12A, SPP1, PTP4A2, NRN1, CCND2, GRIA1, GCH1, CRIP2, PLOD2, ATP2A2, ITPR1, ADCYAP1, LRPAP1, SCN7A, GNAO1, SCN3A, GFRA2, KCNJ5, CRH, GGH, ATP5F1A

Column: Table_4.xlsx-DEGs_from_previous_studies-Unnamed_17
Caption: P-value of 0.05. Identified DEGs (from different analysis and summarized below) are shown in **Supplementary Tables 4, 6–9**  Click here for additional data file
Genes (108): SEMA7A, SLC26A11, FAM78B, CRYBA2, NRG1, COPG2, IPCEF1, PAPPA, CDH13, COL4A4, LY6H, SLIT1, NECTIN1, LHFPL6, SYNPR, NEFH, SOX6, ATP2A3, FST, NACC2, PCSK2, CRYM, PDE1A, PXDN, ABCA1, FLRT3, ARHGAP26, PDE8B, PDLIM5, COL4A3, ZNF804A, UACA, TNS1, MEST, SLIT2, CDH4, STC1, ALPK3, ABCG1, TPPP3, CALB1, CCDC68, IFI6, SSTR1, CBLN1, LMO4, PIRT, PEG10, ZNF503, ITPR1, FNDC3B, VAT1, SERPINE2, NLRP1, EN2, ZFHX2, KCNG3, TMEM200C, CACNA1G, RGS16, GSG1L, RGS8, CAMK2A, TCF4, WNT5A, SHISA6, ARLN, SNTG1, KCNIP4, ZCCHC12, RBMS3, SSTR2, VAV3, EBF1, PTPN5, CACNB3, TIMP2, TAC1, OSBPL3, VAT1L, WNT3, GRIP2, RAP2A, GRM1, HYCC1, SLC1A2, KCTD21, CACNA2D3, SLIT3, EZH2, CPNE2, SLC17A6, GNG4, CADM1, SPOCK1, SPOCK3, ZC3HAV1, ASTN2, PTCHD1, TPD52L1, KCNA3, GLRX, CNR1, OPRK1, C1QL1, ELFN1, NECAB1, PAM

Column: Table_6.xlsx-DEGs_from_male_subjects-Supplementary_Table_6_List_of_differentially_expressed_genes_from_the_current_dataset_18_male_subjects_74_DEGs
Caption: Based on the DE genes between SNc and VTA (**Supplementary Table 6**)  Click here for additional data file
Genes (73): ODR4, SLIT1, ARHGAP17, ENTREP2, KCNIP4, SEZ6, EN2, TLN2, CADM1, DLK1, PDRG1, CACNA2D3, RGS16, MFSD6, SERPINE2, CDH13, ACAD10, POLR2H, OSBPL3, CDK18, KIRREL3, PINK1, ATP2A3, CACNA1G, EPG5, ARHGAP12, GNG4, ARFGEF1, VAT1, CACNG4, FOXN2, FXYD6, ARHGAP26, RYBP, AFF3, C2CD2L, PEG10, GSG1L, PEG3, SEC61A2, MAOB, PXMP2, CNR1, ZCCHC12, EEF2, STC1, LOC728392, CBLN1, PTCHD1, AMER3, MAN2B2, NTRK3, JOSD2, PCSK2, MARCKSL1, LY6H, ZNF385A, ERBB4, MMP17, TIMP2, REEP1, BORCS8, GOLGA8A, CRYM, DBP, USP51, ZFHX2, CACNA1E, SGSH, MYO5A, UTP25, NECAB1, ETV5
